Paper: PMC12754469
Gene lists read by software from the paper's tables and supplementary files (Rummagene). Names were converted to human gene symbols, whatever the organism studied; row order is not kept.

Column: ab-25-0159.nxml-Table_1-Gene_symbol
Genes (30): ACOD1, ALDH1A1, BCL2L15, CCK, CCL26, CD2, CD3E, CD40LG, CD6, CD8B, CX3CR1, CXCR6, DEUP1, DHRS9, FAM3B, FLT3, GPR55, IL18, IRF4, JCHAIN, KCNG4, LAG3, LIPI, METTL21C, PKIB, SLC2A6, TFEC, TMEM273, TXK, XCR1

Column: ab-25-0159.nxml-Table_2-Gene_symbol
Genes (29): ACTC1, ANGPTL7, AXDND1, C21orf140, CALB1, CDCP2, CHRM2, CHRNA10, CLDN14, CLEC19A, COL10A1, COL9A1, CRH, DBX2, DYNLT4, FBXO41, GATM, GPR149, IGF2BP1, IYD, LEAP2, MFSD2A, SGCZ, SMPD3, SRD5A2, SYT10, TFAP2A, TLX1, UROC1

Column: ab-25-0159.nxml-Table_3-Genes_symbol
Genes (10): ACAA2, CD3E, COL4A6, GNMT, HADHB, ITK, IVD, MCCC2, PIPOX, SARDH

Column: ab-25-0159-Supplementary-1.pdf-1-CACNG5
Genes (35): ARMC12, BDNF, CHADL, COL4A5, DLX2, EMX2, ERP27, FAM222A, FKBP5, FOXO6, GPR61, IGF2BP3, IGSF10, KCNH6, LAD1, LRIT2, LRIT3, MAB21L2, MASP1, MSH5, MYO15B, NKX2-3, PCDH10, PIPOX, POU3F3, PPDPFL, PPFIA2, RTN4RL2, SLC29A4, SLC6A14, SYT3, TAS1R3, TMEM132D, TNFRSF13B, UBAP1L

Column: ab-25-0159-Supplementary-1.pdf-2-GNG4
Genes (36): AMN, CILP2, COL11A1, COL4A6, CXCL14, DGAT2, EFNA3, ELOVL3, FAXDC2, FMOD, FUT9, GABRA4, GASK1A, HMGA2, HPX, IGSF21, LOXL4, LRRC73, MUC2, NEU4, NTRK3, OPN3, PDZD7, PEX5L, PLK3, PLPP4, RNF43, SHOX2, SLC16A8, SNAI3, SPP1, ST8SIA2, STC1, STC2, TNS4, WFIKKN2

Column: ab-25-0159-Supplementary-1.pdf-3-FSCN2
Genes (36): ATP7B, CASKIN1, CCDC194, CNNM1, CYTL1, DOK5, ELN, ERBB3, GAS2, GPR139, GRIA2, GRIN3A, HCN1, IGFBP1, IRX5, KLF9, MAP7D2, MAPK10, ME3, MTMR7, NELL1, NFASC, NKX6-3, PCDH17, PHF19, PITX2, PNOC, PRELID3A, RPS6KL1, SCRT2, SLC26A9, TMEM151B, TNMD, USH1G, ZNF385C, ZNF469

Column: ab-25-0159-Supplementary-1.pdf-4-PLPPR1
Genes (37): ACTG2, ANKRD2, APOA1, APOD, ARTN, CCDC69, COL1A1, CPS1, CPZ, CRACD, CRTAC1, DNAH3, DRC11, FGFRL1, GAL3ST1, GAS2L2, GLUL, GREM2, GRIN2B, IGF2BP2, IQSEC3, LRRTM4, MLN, MTNR1A, MYO3B, NMNAT2, PAQR9, PGC, POU3F1, RAPGEF4, RASSF7, RHOC, SCX, SLC5A11, TENM1, TNN, USH1C

Column: ab-25-0159-Supplementary-1.pdf-5-MYBPH
Genes (38): ADAMTSL5, ADM2, AMER3, ARL13A, CACNA1E, CAMKV, CEBPD, CLCN2, CLDN19, CNTFR, DLGAP2, DMRT2, DYNC1I1, FBN2, GAMT, GNAO1, GRM7, ISM1, KCNE1, KDF1, LAMA1, LEPR, MCOLN3, NWD2, OLFM3, PLEKHH1, RGS7, SDK2, SHMT1, SLC6A1, SLIT1, SORL1, SOX10, SYT9, TMEM74, WNT2, WNT2B, ZNF488

Column: ab-25-0159-Supplementary-1.pdf-6-AATK
Genes (36): ACOT12, CCN5, COL16A1, CORIN, FABP3, FKBP1B, GLDN, GLIS3, HAND2, HS6ST3, KAZALD1, KCNE3, MIDN, MYBPC3, MYCL, PACSIN1, PAH, PDE4C, PDK1, PPM1K, PPP1R3B, RASGEF1B, RCAN1, REEP6, RRAD, RSPO3, S100A1, SCN3B, SHANK2, SLC12A5, SLC16A12, STOX1, TG, TMEM205, TMIGD1, XKR6

Column: ab-25-0159-Supplementary-1.pdf-7-UBTD1
Genes (38): APOH, ASTN2, B3GNT7, BAIAP2L2, BDH1, CAV3, CDH7, CFAP69, CISH, CNR1, COL2A1, COL4A4, COL9A2, DOC2B, DRP2, ENAH, GDAP1L1, GRID2, IGSF11, KIAA0319, KLHL32, LRG1, METTL27, NECAB2, NLGN1, PAPPA, PCSK2, PLP1, PMM1, RNF157, SFRP5, SMTNL1, SNCB, SOX11, TEKT3, TMEM120A, TMEM98, VAT1L

Column: ab-25-0159-Supplementary-1.pdf-8-LINGO3
Genes (36): ACAN, ANKRD9, B4GALNT4, DEPDC7, EML6, FA2H, FBXL22, FOXJ1, FSTL5, GPR148, HEBP2, HES1, HK2, HOGA1, ICA1, KCNG2, KCNMA1, MLPH, NECTIN3, NR4A1, NT5E, PARD6A, PCP4, PPARGC1B, PRX, PSTPIP2, QSOX1, SCN5A, SHROOM3, SLC19A2, SLC2A9, SLC6A9, SYN3, THBS4, TRMT9B, UNC80

Column: ab-25-0159-Supplementary-1.pdf-9-LAMB3
Genes (38): ABCC2, ACOT11, ARHGAP19, BCAS1, CCNE2, CD320, CHRNA5, CHST9, COL22A1, CPNE9, DIO3, EIF4EBP1, EYS, FGF1, FIBIN, GK, GNMT, HJV, KIF1A, LRRC38, MAP2K6, MATN4, MYL9, MYOCD, NEFL, NEXMIF, PER3, PHACTR3, PHF5A, PPP1R1C, SLC22A3, SLC52A3, SNCA, SNTB1, SPTBN2, TAF4B, THY1, WBP2

Column: ab-25-0159-Supplementary-1.pdf-10-CDKN1C
Genes (37): ACE, AMOTL1, ANGPTL4, ARHGAP23, CCDC3, DMGDH, ENTREP2, EYA2, FAM110A, FGF5, HELZ2, HIBADH, HORMAD2, IFITM2, KCND2, KLHL35, LRP11, MFAP2, MVD, MYF5, PCDH7, PLN, PMP22, RASGRF1, SCN4B, SEC14L5, SEMA3B, SFRP4, SLC25A25, SLC25A47, SLC6A6, SMYD1, SRL, SSUH2, TBX4, VSTM2B, WASF1

Column: ab-25-0159-Supplementary-1.pdf-11-TEAD3
Genes (39): ACACB, ADAMTS7, ALDH6A1, ATP1A1, CDH17, CFAP206, COL1A2, COL24A1, CS, FBLIM1, FHAD1, FMN2, GDF10, GPR179, GRM8, LRRC4C, LZTS2, MAF, MAP2K3, NINJ2, NRP2, OIT3, P4HA3, PDSS1, PI15, PLCH2, RYR2, SLC25A34, SMOX, SNTA1, SPTB, SRCIN1, SRF, SSTR2, SYPL2, TACR1, TFRC, UPB1, VIL1

Column: ab-25-0159-Supplementary-1.pdf-12-MCCC2
Genes (36): ABCB5, ADAM19, AKAP8L, ATP1B1, BCKDHB, BRINP3, CACNA2D2, DNER, EIF4EBP2, EVA1A, EXD1, FBN3, FBXW7, FIGNL2, FSTL4, GLIS2, GRK1, GRTP1, GSC, KCNK10, NFKBIA, NMUR1, OSBP2, PHYHD1, PTGS1, PTPRF, R3HCC1L, RGS16, RIMS2, SLC41A3, STAT2, TIMELESS, TRAF4, TRPM8, USP2, ZMAT4

Column: ab-25-0159-Supplementary-1.pdf-13-ADAMTS19
Genes (35): ABHD12B, ACVR1C, ADHFE1, AGTR2, AIMP1, APC2, CACNA1G, CHP1, DHX58, EPHX2, FOXO3, IGFBP4, KCNK9, KLF11, KLHDC8A, LARGE2, LGALSL, LZTS1, MCCC1, MSANTD1, MST1R, MUSK, NMRK2, NPM2, OLFM1, PER2, PLCXD2, PTGER3, SLC15A2, SOCS3, ST3GAL1, TOGARAM2, TRABD2B, TTPA, UTS2R

Column: ab-25-0159-Supplementary-1.pdf-14-TMEM82
Genes (36): ACOT7, ADGRL3, AKAP1, BCL11A, C8G, FLVCR1, GAS2L3, GPR20, GPX2, GRAMD2A, HADHA, IRF7, IRS1, ISYNA1, IVD, KCNN3, KLF15, LRRN1, LYSMD4, MOV10, MUTYH, MYC, MYL6, NCOR2, NOCT, NRG1, NSMF, OLFML3, PCCA, PNPLA2, PROX1, RAMP1, RGMA, SERINC2, SLC6A13, UVRAG

Column: ab-25-0159-Supplementary-1.pdf-15-CAVIN4
Genes (37): ACAD9, ADD3, AQP4, ATRNL1, BMP2, CCSER1, CDHR1, CSRNP1, CXXC4, DOT1L, EGR2, FERMT2, GIPC1, GOT1, HACD1, IGDCC4, IGF2, IL13RA2, MCM5, ME2, MED9, MTMR4, MYO16, MYRF, NR4A2, OSGIN1, P3H2, PALM2AKAP2, PLAGL2, PLEC, PLPP2, RETSAT, RHPN1, RPS27L, SSTR4, THOP1, TMEM158

Column: ab-25-0159-Supplementary-1.pdf-16-SLC9A1
Genes (36): ABCD4, ADAMTS1, ADGRB3, AEBP1, AMPD1, CADM1, CCDC137, CDC20, CENPQ, CHGB, COL12A1, CTBP2, DNAJC12, DVL3, E2F1, ETFA, FGFR1, FST, FTH1, GFRA1, HS6ST2, HVCN1, KALRN, KCNC1, MCF2, NT5C2, PGGHG, PPP1R12B, PTDSS1, PURB, RPL3, SLC16A6, SLC19A1, ST6GALNAC4, TMEM266, WFS1

Column: ab-25-0159-Supplementary-1.pdf-17-FGF12
Genes (37): ABCA2, ACADL, ADCY3, ARX, CHAMP1, COL13A1, DDHD1, EPHB2, EYA1, FOXP4, GABBR1, GTF2IRD1, KLF4, LIG1, LPCAT3, MBD3, MOS, NPNT, OXTR, P2RY2, PANX2, POGLUT1, POLR3GL, PPM1D, PTMA, PTPN23, RNF207, SARDH, SFXN2, SIK1, SLC25A33, SNX19, SORT1, TEF, TJP3, TSSC4, VAV2

Column: ab-25-0159-Supplementary-1.pdf-18-HLF
Genes (32): ABAT, ABCB8, ARAP1, BCL2, DDIT3, DNAJC5G, FAM20A, FTSJ3, GALNTL6, KLF5, MEOX1, MTHFD2, NDUFAF8, NYX, PARM1, PLCD3, PLPP3, PLXNA1, PSMA5, PYCR3, RBFOX2, RHBDL3, SLC25A4, SPATA18, SSPN, ST6GALNAC6, STK32C, TENT5B, TMEM11, TNIK, TOR3A, XRCC6

Column: ab-25-0159-Supplementary-1.pdf-19-NDUFS2
Genes (34): AATF, ABLIM2, ADAMTS15, ANKRD52, ASH2L, BCAR3, BRD3OS, CHRNG, DENND2B, DUSP1, ELMO3, FITM2, FOXRED1, FRMD3, GPR146, ID2, JARID2, LAMB1, LRRC42, MAT1A, MATN2, MN1, NACA, PRR16, RANBP10, SEMA7A, SETBP1, TIMM10, UBAP2, WDR18, WHAMM, YAP1, ZBTB37, ZNF536

Column: ab-25-0159-Supplementary-1.pdf-20-ADAMTS20
Genes (34): ACAA2, ANKRD60, ASPHD2, AXIN2, BZW2, CITED2, DGKZ, DUS2, FZD7, GDPD5, GRPEL2, HDAC4, HHATL, HYKK, IGFBP3, JPH2, MAFF, MMS19, MYO7A, PARP6, PIN1, PLCE1, POLH, PSIP1, RAD54L2, RHOBTB2, SLC25A10, SMAD7, SPR, TBC1D8, THUMPD2, TRPC6, ZNF512B, ZNF804A

Column: ab-25-0159-Supplementary-1.pdf-21-LSM7
Genes (33): ALDH2, AP4S1, CASQ2, CCT8, DPF3, ERAP1, GALNT10, GLMN, GOLT1B, HIGD1A, HS3ST5, IQGAP1, KCNAB1, LCMT1, MICU1, MYH11, NARF, NDUFV1, NOP58, NRK, OFD1, OSER1, PKD1, POFUT2, PYGO1, QTGAL, RHAG, SAMD8, SDC4, SERPINC1, SGCA, TARBP1, TRIM55

Column: ab-25-0159-Supplementary-1.pdf-22-TBCE
Genes (35): ADGRG6, BLVRB, CAPS2, CLIC4, CNDP2, CPED1, CUL5, DST, FAM180B, FAM181B, HDAC10, HEXA, ISCA1, ITGA1, LBHD2, LTBP1, MSRB1, PIK3CB, PLEKHB2, PNPLA4, PPP1R3A, RP9, SCARB1, SLC25A43, SLC9A8, SPON2, TANK, TM4SF18, TMEM64, TMTC2, TPK1, TRADD, TSPAN13, TSPAN9, TYRO3

Column: ab-25-0159-Supplementary-1.pdf-23-DLEC1
Genes (37): ARHGDIG, ARHGEF28, ARMC10, ATPAF1, BRCA1, CNIH4, CNTRL, CPNE2, DGKH, DPY19L3, FBXL2, FKBP9, FMNL1, FN1, GNPDA1, GSDME, HOOK3, IL17RE, KITLG, LRMDA, LSP1, MCFD2, NRROS, PGD, PIP4P2, PLBD2, PODXL2, RAB5A, RGS14, SAXO6, SNX5, TMEM42, TNFSF10, TRNT1, TUBB4B, USP25, WDR35

Column: ab-25-0159-Supplementary-1.pdf-24-NADK2
Genes (33): ACSS3, ARL6IP1, BIN2, CAPNS2, CD59, CNTNAP5, DBF4, DNAJC10, EDEM1, EDN1, EML1, GALM, GANC, HTD2, IDUA, IPCEF1, KPNA3, MMEL1, MMP2, ORC3, OSTM1, PDLIM3, PDZRN3, PIBF1, PLXNB2, PM20D1, PTTG1, RNF2, SAMHD1, STAB1, STK24, UBE3C, UROS

Column: ab-25-0159-Supplementary-1.pdf-25-DOCK4
Genes (35): ANKRD6, AQP3, ARPC5L, BCAP29, CARNMT1, CCDC107, CCDC9B, COPS2, ENTREP1, FAM174B, FAM3C, FASTKD1, HABP4, IFT80, INPP5D, ITGAV, KIFAP3, KRIT1, LRRC30, MAMDC2, MARCKS, PTAR1, RNFT2, SGPP1, SMARCA1, SPDL1, SPNS3, SRD5A3, TACC2, TCTN2, TMSB4X, TTC19, VPS13C, WDR76, WIPF1

Column: ab-25-0159-Supplementary-1.pdf-26-LZIC
Genes (35): AFF2, ARMC2, ATP1B4, BLOC1S2, CETN3, ECRG4, GNE, GTPBP10, IFNAR1, KAT2B, KCNF1, KIAA1210, LZTFL1, MAPK9, MEGF6, MGST1, MNS1, MPND, MTPN, MYPN, NCOA7, PEX2, PIK3AP1, PLAT, PLCD4, RBBP8, RIPK1, RRAGD, SLC43A2, SMC4, SPART, TAMM41, TMEM37, TMSB15B, WASHC4

Column: ab-25-0159-Supplementary-1.pdf-27-HAUS8
Genes (37): ALKBH4, ANGPTL1, ANKRD44, ATP8A1, C1QTNF3, CALHM2, CASP7, CCNC, CENPX, CLIP1, EHD4, EIF2B1, FAM53A, GAS6, JAK2, LIMA1, LINS1, LRRC49, LYRM2, NINJ1, NSMAF, PRXL2C, PTGS2, RFFL, RNF141, RNF150, RUNX1, SLC37A1, SLC38A1, SLC66A3, SMIM14, SRP14, SULF2, TIMP2, TMEM120B, TMEM144, TUBGCP4

Column: ab-25-0159-Supplementary-1.pdf-28-HSP90B1
Genes (38): ABCC4, ACTR6, ALDH1A2, ANO5, ARHGAP29, ASPM, BICD1, BST1, CCNB2, CD274, CHST15, CLEC3B, DENND1B, DHRS12, ELOVL5, ENPP4, EPDR1, IFT43, IMPACT, ITGB6, KRTCAP3, LCA5L, MARCHF1, MRPL42, NEDD4, P2RX7, PPM1E, PTGR1, SIGLEC1, SLC35D2, ST6GAL1, ST8SIA4, SUGT1, TBC1D16, TRAF1, VAV1, WLS, XYLB

Column: ab-25-0159-Supplementary-1.pdf-29-ENC1
Genes (37): AIFM2, AK3, ANXA2, ANXA7, BPHL, CD82, DDO, ENTPD1, FBXL4, FBXO25, FMN1, FN3K, GPR137B, GPR50, HAUS3, JMJD7, KEL, KRT23, LSMEM1, MEST, NOC3L, NUDCD2, PGRMC1, PLA1A, PPP4R4, PRSS35, RPS6KA1, SEMA4A, SFRP2, SH3BP1, ST3GAL5, TK1, TMEM14A, TMEM164, TMEM17, USP46, WDSUB1

Column: ab-25-0159-Supplementary-1.pdf-30-SNAPC5
Genes (34): ASB5, CA4, CDIN1, CHN2, CLHC1, DNAJC6, EIF3J, EXOC5, F13A1, GALNT2, IL10RA, IL7R, KLHL34, LAPTM4A, LPCAT2, MEIKIN, MRPS18C, NLN, NPY2R, P2RY8, PCMTD1, PDIA2, PHGDH, PTGER4, RNF138, SAXO5, SGTB, SHISA5, SLC24A2, TMEM63A, TVP23A, UNC13C, VAV3, VPS37D

Column: ab-25-0159-Supplementary-1.pdf-31-SUSD4
Genes (38): ADCY7, AGPAT4, ANTXR1, ASPN, CRISPLD2, CTNNBIP1, DLK1, ECM2, IGF1, IQGAP2, KCNE4, MAPDA, MET, MKRN2OS, MORN3, NDC80, NMNAT1, NUDT12, OGFRL1, PDE10A, POLI, PPL, PRKAG2, PRR5, PSMG4, SAMD12, SASH3, SLC22A4, SLC2A12, SLC9A9, STKLD1, SYCE3, SYNM, TECRL, TMEM106A, TMEM25, TMEM97, TMOD2

Column: ab-25-0159-Supplementary-1.pdf-32-RP2
Genes (35): ARFGEF3, ARL11, ARL6, ASB2, BLVRA, C1R, CACNG4, CH25H, CMTM3, CMTM6, COL21A1, DACT2, F5, FHL5, GNS, GSTT2B, JAM2, LY75, MCRIP1, MYOF, MYOZ3, NCF1, OSMR, PEX11A, PGAP4, S100A11, SLC35D4, SLC7A10, SMOC2, SNAI2, SPON1, TAF1B, TMEM233, VCAN, ZWILCH

Column: ab-25-0159-Supplementary-1.pdf-33-RGS9
Genes (38): ARSB, ASNS, BCO1, C1D, CCBE1, CFTR, CNTNAP1, COPZ2, CPQ, DAPP1, DCLK2, DNASE1L3, E2F3, FAM131B, HACD4, HELB, HPSE, IFIH1, IL15, ITM2C, MEAK7, MINAR1, NLRC5, PIK3CD, PLB1, PLEKHA2, PTPN22, PTPN5, RAC2, SACS, SALL4, SELE, STXBP6, THEMIS2, TMEM123, TMEM150A, TTC32, VEGFD

Column: ab-25-0159-Supplementary-1.pdf-34-EPB41L4A
Genes (38): ANKDD1A, ANKRD1, ARHGAP22, ARL9, ASB10, BEND6, BTC, CA8, CEND1, CENPW, COTL1, DAPK2, DHRS13, DRAXIN, DUSP28, FBLN1, GCG, GJA3, GRAP2, IHO1, ITGA4, LIPA, LYPLAL1, OGN, PGAP1, PSD2, RETREG1, RGS10, RUBCNL, SFMBT2, STAT4, STK17B, TNFAIP6, TNFAIP8, TRAPPC2, UPP1, ZFAND2A, ZNF367

Column: ab-25-0159-Supplementary-1.pdf-35-TMEM38B
Genes (37): ANKDD1B, ASB14, B3GALT5, BCAT1, BMP6, CALM2, CDC14B, CHAC1, COL8A1, CR1, CRACR2A, EFCC1, FAM149A, FGL2, IL13RA1, KNTC1, LHFPL2, LOXHD1, MAP3K21, MXRA5, NIBAN1, PCOLCE2, PGPEP1L, PI16, PLCB2, PLEK, PPARG, PRKCB, PTPN6, RASSF5, RBM47, SERPING1, SNX20, SS18L1, STUM, YPEL1, ZP1

Column: ab-25-0159-Supplementary-1.pdf-36-GCNT4
Genes (36): ACKR4, ANKRD33B, ARHGAP9, B2M, BMAL1, CARD9, CFAP92, CSF1R, CYSLTR1, CYTH4, DCLK1, FGF14, FLVCR2, GABRB2, GPD2, GSDMA, LAPTM5, LITAF, LRRC2, MYLK4, NETO2, P2RY13, PEAK3, PIP5K1B, PODN, POF1B, PRR5L, RBP7, RIMS1, RYR3, SLC16A9, SLC41A2, SLC60A2, SYNGR3, TMEM132C, TPD52

Column: ab-25-0159-Supplementary-1.pdf-37-TBX18
Genes (37): AKAP6, ANGPT1, APELA, ARHGAP25, C1QB, CA5A, CCDC59, CDC42EP3, CHRFAM7A, CNTN6, DCHS2, FAR2, GRIN3B, HEBP1, IL2RG, LRRC8B, LYN, MB, MBOAT2, MFNG, MILR1, MKNK1, MTERF2, MZB1, NXPH2, PDE4D, PNPLA1, PPP1R27, PTAFR, PTPN7, RASSF2, SCIN, SHOC1, SLC16A7, STARD5, TMEM26, WSCD1

Column: ab-25-0159-Supplementary-1.pdf-38-MAP1LC3C
Genes (32): ATG4A, B3GNT5, BLK, C1QTNF8, CAPRIN2, CD79B, CDKN2C, CSMD3, DCX, DOCK8, DRAM1, FSD1L, GABRA1, GLIPR2, LPAR6, MTHFD1L, NECAB1, NOX4, PIK3R5, PKD1L2, PP2D1, PRIMPOL, PSPH, PSTPIP1, PTK2B, PTPRO, RNASET2, SLA, SLC24A4, TBC1D9, TNFRSF9, TRIM14

Column: ab-25-0159-Supplementary-1.pdf-39-C1QC
Genes (36): ANXA1, ARAP2, ARHGAP15, CARD11, CD44, COL28A1, CORO2A, CTXN1, EMB, GALNT6, GPR174, GRIA4, HSPB2, IKZF1, IL2RB, LACC1, LACTBL1, LAMP3, LY86, MARCO, MCTP1, MMP23B, NT5DC1, OMD, PLXNC1, PMAIP1, PPM1H, PTPN3, RAB32, RHOH, TBXAS1, TLR2, TNFRSF8, TRAF5, TSPO2, TTC29

Column: ab-25-0159-Supplementary-1.pdf-40-CD80
Genes (38): ABCB1, ABI3, ACSL5, BANK1, C1QA, CASR, CCL22, CD247, CD74, CHRNB4, DNASE2B, DSCAML1, EOMES, ESM1, EVI2B, FGF6, FOXI1, FYB1, GPNMB, GPR160, IKZF3, KCNH7, LCP1, LCP2, LPAR5, LRRC17, LRRN3, MAP1B, NCF4, PAK1, PLCXD1, PRDM1, PRG4, PRKCQ, RGS1, SFRP1, TLR7, TMEM156

Column: ab-25-0159-Supplementary-1.pdf-41-BLNK
Genes (34): ACSL6, ADGRG5, C1S, C3AR1, CCL19, CD4, CD5, CD8A, CDKN2B, CFH, CST7, EVI2A, FASLG, GDF6, GPR34, GREM1, IGFN1, IL18R1, ITGB2, KCNQ3, LAPTM4B, LCK, MGAT4D, MPEG1, NFAM1, NLRC3, RUNX3, SAMSN1, SLCO4C1, STING1, TEX30, TNFSF13B, TSHR, WDFY4

Column: ab-25-0159-Supplementary-1.pdf-42-BCL2L14
Genes (36): ALDH1L2, AOAH, ATP6V1C2, BCL11B, CCR7, CD180, CD83, CIITA, CNPY1, CNRIP1, CTSS, DOCK2, EPHA1, GPR65, GUCY2F, IGSF6, KLHDC8B, LCAT, LY96, PDCD1, POU2AF1, PRTG, PTPRC, RPL3L, SCEL, SPI1, SRMS, SUCNR1, TFCP2L1, THEMIS, TMEM271, TNFRSF18, TNFSF8, TSPAN8, TTC34, ZNF831

Column: ab-25-0159-Supplementary-1.pdf-43-ITK
Genes (34): ACOD1, ALDH1A1, BCL2A1, BCL2L15, CCK, CCL26, CCN6, CD2, CD3E, CD40LG, CD6, CD8B, CX3CR1, CXCR6, DEUP1, DHRS9, FAM3B, FLT3, GPR55, IL18, IRF4, JCHAIN, KCNG4, LAG3, LIPI, METTL21C, PKIB, PLD4, SLC2A6, SLC7A9, TFEC, TMEM273, TXK, XCR1
